Paper: PMC4434538
Gene lists read by software from the paper's tables and supplementary files (Rummagene). Names were converted to human gene symbols, whatever the organism studied; row order is not kept.

Column: 12920_2015_91_MOESM5_ESM.docx-0-Symbol
Genes (9): AKR1B10, CABYR, CLDN10, CYP1B1, GPX2, PIR, SLC7A11, TALDO1, TKT

Column: 12920_2015_Article_91.nxml--Unnamed_2
Caption: genes in total, patient age, and the gene expression correlates (GG, GS, GPY) (Table **2**)  Description of the gene expression classifier aCLND10AKR1C2CD177.1TSPAN2MCAMCGREF1LYPD2RNF150
Genes (8): ATP12A, BST1, EPHX3, GABBR1, MIA, RPS4Y1, RUNX1T1, SLC7A11

Column: 12920_2015_Article_91.nxml--Unnamed_3
Caption: genes in total, patient age, and the gene expression correlates (GG, GS, GPY) (Table **2**)  Description of the gene expression classifier aCLND10AKR1C2CD177.1TSPAN2MCAMCGREF1LYPD2RNF150
Genes (6): AKR1C2, CGREF1, LYPD2, MCAM, RNF150, TSPAN2

Column: 12920_2015_91_MOESM8_ESM.docx-0-Symbol
Genes (15): ATP12A, BST1, CD177, CGREF1, CLDN22, EPHX3, GABBR1, LYPD2, MCAM, MIA, NKX3-1, NOVA1, RNF150, SDC2, TSPAN2

Column: 12920_2015_91_MOESM7_ESM.docx-0-Symbol
Genes (7): DDX3Y, EIF1AY, KDM5D, RPS4Y1, USP9Y, UTY, ZFY

Column: 12920_2015_91_MOESM6_ESM.docx-0-Symbol
Genes (7): AKR1C2, CA8, DPYSL2, EPB41L2, RUNX1T1, SCNN1G, ZNF154
